Paper: PMC10983688
Source: Rummagene, which extracts columns of genes from supplementary tables. Genes are given as human symbols even where the study used another organism, and not in the table's order.

Column: 12864_2024_10252_MOESM1_ESM.xlsx-Sheet1-Unnamed_5
Genes (248): PPA1 PPIG SNTB2 GRAMD1B PTPN13 SMURF2 RYK PRKAA2 AGAP3 KIF23 ADGRL2 CEP112 SLC12A2 TIAM2 TRMT44 DUSP10 LUZP1 CGAS SMAD4 STON2 KANK1 AP3B1 KCNH7 DDHD2 STRN3 CACNA1E DIAPH3 SMAP1 FNBP1L ZSWIM4 PRRC1 BCL11B AP2A2 JUP CTHRC1 ITGB4 DEUP1 INTU TAX1BP1 LIN54 MIS18BP1 PHRF1 RANBP17 PPIP5K2 EXOC2 ATRNL1 MAGI1 FANCE VANGL1 CAMKK2 LRMDA RALGPS2 RRAGB DCBLD2 USP43 PICALM SCMH1 TXNRD1 EPB41 PLCB4 HIF1A ZBTB8A NOTCH3 OSTF1 NUP153 ANKIB1 ALDH1A3 HABP4 ADGRL3 SIPA1L3 ARAP2 KRR1 ERC1 HR ATP1B3 PCNT PRKCA RDX ERMARD SIRT5 RSPH10B IQGAP1 MAPK4 CLIC5 LIPG GMCL1 NECTIN3 AKT3 NR3C1 USP37 MACROH2A1 WDR76 METTL14 ACOT7 IQGAP3 FAM135A ARSL COL12A1 MYO1D ZWILCH INSIG2 ACAP2 LAMA3 BRWD1 TERF1 PGR SLC9B2 ABL1 SEMA5A SETD3 MIPOL1 TNPO1 DPH7 SP3 FAM120A TEX264 SUCLG2 SPTBN1 HTT WDR72 CRYBG1 USP33 PUS1 BMP2K SLC39A8 ANLN NRG1 SAMD4A XPO6 ANKRD42 MLLT3 ZNF608 PPFIBP2 NCAPD3 CDK5RAP1 PRKN TM9SF3 TPM1 MED12L EXOC6B MAMDC2 RASA2 FOXN2 SLAIN2 LTBP1 APP TBC1D1 ITGAV PIK3AP1 ARHGEF37 ATP9A BAZ1B AFDN NAALADL2 ALAS1 NTPCR PLXDC2 PDCD4 ADAM10 VPS8 ADAMTS12 LRRK1 RICTOR PKM PABPC1 CPEB4 MYO6 IGBP1 TOPBP1 MAP3K4 FNDC3B KPNA4 GBE1 MUC4 SLC43A2 SRC RERE KIF13A FN1 HYCC1 CBL PIKFYVE LAMC2 TCFL5 SLC45A4 TFRC SORCS1 DPY19L3 FAT1 B4GALT6 DSG3 CDCP1 STK39 ABCA5 ERBIN UTRN B4GALT1 SDCCAG8 MRPS35 WDFY1 ITPR2 INSR ITGB3 IMPDH2 ZNF236 DSP COP1 SCEL DENND2C ADAM9 PDZD2 HCFC2 PHLDB2 MYH10 PPHLN1 ARHGAP29 ST3GAL6 POLA1 PGM2 PRPF18 RARS1 PTPRT PTK2 TMPO STK10 HSPA4L WWOX ALCAM ITGA2 EVL SF3B3 MCTP2 LDLR EML5 OXR1 KANSL1 LVRN SLC22A23 FOCAD FRYL ATP6V0A4 TRIO BICD1 NPHP4 NDUFS1 GPR137B GRB10 ABCC1

Column: 12864_2024_10252_MOESM3_ESM.xlsx-Sheet2-Unnamed_9
Genes (10): PCNT MIEF1 BAZ2B NFIB PRPF18 SCEL HNRNPLL GPR137B RDX KIF13A

Column: 12864_2024_10252_MOESM5_ESM.xlsx-Sheet1-Table_S5_Target_genes_of_the_top_5_miRNAs_bound_by_circRNAs
Genes (370): PAFAH1B1 MAP3K14 PLCB2 PPP2CA RXRA FZD1 CAMK2B HMGCS2 TCF7 ALOX5 ATP6V0A2 SNX3 CLTB PTPRF EIF4E2 ITGA9 GALC SHC1 PPARGC1A SMAP2 LALBA B4GAT1 MRAS PPP1R3C NDST1 VPS26A DHCR7 MAP4K1 GNG4 SLC8A3 GRK5 STRADA AK4 CDKN1A CHMP7 GRK2 WNT4 EFNA1 LSS IP6K3 PLIN1 FPGT PPP3R1 TLN1 DHRS3 APC ATP6V1G2 FDFT1 INPP5K AKR1A1 CYP2E1 HNF4A RPTOR MTMR1 PARD6G HACD4 CREB3L2 NOS3 CHMP4A VPS37B MTMR4 SARDH RAB22A FLT1 HK1 DHFR UAP1L1 IL6R POLR2K HDC TBXAS1 IL2RB SMPD1 CTBP2 NDUFS6 SCD PLCD4 GNB1 LAMC1 GPAM NTRK2 MCL1 PLCG1 ACO2 ACADS GNG2 SOST CYC1 B4GALT4 COL1A2 GBGT1 PIGP MTMR2 SH3KBP1 VAV1 GNAI2 GOT2 ATP6V0A4 ITPR1 VPS25 POLR1D ELK1 IFNAR1 MAPK8IP3 GPT2 OGDH CFL1 CERK ELOVL7 SCIN CRK DHRS9 PDGFB CKM HYAL1 ASAH1 CEPT1 MAT1A SLC27A6 ACSS1 CASP9 PIP4K2A HYAL3 GIT2 GRK6 PDXP PFKFB3 MLST8 PGAM1 CYTH3 PTGES2 ITPR3 MINPP1 JAK3 ARFGEF1 PAK4 NADK2 MTHFR PIGH ST6GALNAC5 ELOVL2 PTPN5 FLOT2 ECHS1 LYN CYBA PAK5 KITLG MAT2A EPOR PPP2R1B HSD17B6 CDC42 ALDH3A2 LPCAT1 PFKFB4 FGFR2 IVD ALDH6A1 VPS4A IL4R WASF3 POLA1 RAB11FIP5 PLCB1 CYP19A1 GGT7 UPP2 P2RX5 INPPL1 ITGA10 SMAD4 FN1 TLR2 PDE3B GFPT2 PGF IFNAR2 GNAL HTR4 SLC27A4 FOSL2 ATP6AP1 RAB11B INPP5D ARAF POLD3 RNF41 JUN APRT RDH12 GAB2 SIRPB1 GALNT7 PTGS1 CCKBR PPIP5K1 IL7R FOSL1 VEGFD CACNB3 CTBP1 ALG1 GADD45B RPS6KA1 GSK3B FAH IFNGR1 AGPAT1 XDH UPRT ITGB3 PIGQ FOSB ATP6V0D2 VPS37D CACNA1B NRAS CSF1 JAK1 COX15 SYK PLD2 CACNB1 PPP2CB CDK2 PTGS2 GALNT15 STAT2 AMACR PRIM2 NDUFS4 IMPA2 URAD MAP3K3 SMPD4 PTGFR ADRA1A ENO1 PFKFB2 RASGRP3 HTR7 SGPL1 CYP21A2 FABP5 ATP6V1B2 CACNG6 ADCY6 RAB2A GCLM NMNAT2 B3GALT2 PPARG TAOK2 CAMK2G PAFAH1B2 TBL1XR1 GHR VPS36 CYP27B1 VTA1 P4HA3 BDKRB2 GMDS GNA11 RAPGEF1 HRH2 PAK6 IKBKB POLE PYCR2 STRADB PNPLA2 RPIA ANPEP NEU1 GRK1 CACNA2D1 PAFAH1B3 MAP3K8 PAK1 LIMK1 VCL ORAI1 P2RX6 PRLR CYP27A1 THBS2 PPARD CYTH2 GART GLDC DPM2 TMEM86B PRKACB MTHFS ALDH1A1 RAB8A AKT1S1 AKR1B10 GNG7 FGF1 SFRP1 BST1 ELOVL1 FGF22 LAMTOR3 CHAD FLT4 PPP1R3F ITPA FOXO1 PHLPP1 TSHR NAT1 INPP5E ATP6V0C CERS5 GK PANK3 ARRB2 PTPN7 NR1H3 PSEN1 ALPI ALDH1A3 HSD17B8 DCTD ST3GAL5 NKD1 PRKAG3 UPB1 DHCR24 ARSB GNA15 SPI1 COX4I1 AOC3 PKM COL27A1 MTMR3 RRM2 STK3 DBI ULK3 FCGR2B STIM2 VPS45 GBA3 NCF2 RAP1A ENPP1 PLA2G2E ATP6V1A RAB14 AK1 PPP1R3E PLA2G3 CREB3 EXOC7 TNFRSF1A PYCR1 FLNB FLNC MTCP1 ZFYVE27 CASP3 IQSEC3 IMPDH1 AKT2
